Paper: PMC8126046
Source: Rummagene, which extracts columns of genes from supplementary tables. Genes are given as human symbols even where the study used another organism, and not in the table's order.

Column: molecules-26-02814.nxml--Atom
Caption: The calculated NBO atomic charges are listed in **Table 5**  DFT(B3LYP)/6-311++G(d,p) NBO atomic charges (in units of electron; e = 1.60217646 × 10−19 C) for the E-enol-imine V conformerC1C2C3C4C5C6N7C8C9C10C11C12C13C14
Genes (8): C6, C5, C4A, C2, C12orf57, SUPT20H, C9, C3
